Paper: PMC6454898
Gene lists read by software from the paper's tables and supplementary files (Rummagene). Names were converted to human gene symbols, whatever the organism studied; row order is not kept.

Column: v1.xml--Gene
Genes (6): CADPS KCNN2 KMT2E MACROD2 NEGR1 PTBP2
